Paper: PMC8172065
Source: Rummagene, which extracts columns of genes from supplementary tables. Genes are given as human symbols even where the study used another organism, and not in the table's order.

Column: pgen.1009578.s005.xlsx-Top_Induced_Genes-Annotation
Caption: fold-change > 4 genes 6, 12, and 24 hours post-transfection, respectively (Fig 3B and **S2 Table**)  RNA sequencing results.Includes differentially-expressed genes and annotated lists of overall top-upregulated transcripts, as well as those in SC4 and SC5.(XLSX)  Click here for additional data file
Genes (47): ANKDD1B APOLD1 BLNK CAD CCL26 CCL4 CCL5 CD200 CH25H CMPK2 DCLK3 EIF2AK2 EXOC3 FOXD3 GBP4 GBP6 HERC6 IFIH1 IFNAR1 IFNL2 IKBKE IL13 IL17C IL1B IL4I1 INPP5D IRAK3 KIF13A LTB NEURL3 OR51E2 PARP14 PHF6 PHYH PKN2 RGS20 RNF112 RNF213 RSAD2 SACS SHISA4 STAT1 TRAF2 UCHL1 UNC80 ZFTRAF1 ZNFX1

Column: pgen.1009578.s005.xlsx-C4_annotate-Annotated_Name
Genes (31): APOLD1 BLNK C4A CAD CCL26 CCL4 CCL5 CD200 CH25H CMPK2 DCLK3 EXOC3 GBP4 GBP6 HERC6 IFNL2 IKBKE IL13 IL17C IL4I1 INPP5D KIF13A MX2 NEURL3 PARP14 PHF6 PKN2 RNF213 RSAD2 TRAF2 UCHL1

Column: pgen.1009578.s005.xlsx-C5_annotate-Annotated_Name
Genes (86): ABTB3 ADA2 ADAR AKT1 ANKDD1B ANKRD9 ARL5C AZGP1 BLNK CAD CADM1 CD200 CD48 CDC42EP1 CIITA CLDN16 CMPK2 DDX60 DHX58 DLL4 DRAM1 EIF2AK2 EPSTI1 FDFT1 FOS FOXD3 GBP2 GBP4 GBP6 HERC6 HNF4G IFIH1 IFNAR1 IFNL2 IL18 IL18BP IL1B IL23A IRAK3 IRF1 LTB MMP19 MORC3 MSANTD1 NEURL3 NOX1 NRARP OLFM4 OR51E2 PARP14 PHF6 PNPLA6 PSMB7 PSME2 PTAFR RGS20 RGS4 RIGI RND1 RNF112 RNF213 SAMD9L SELENOT SELP SERPINE1 SHISA4 SLAMF7 SOCS1 STAT1 STAT2 STEAP4 SUSD4 TM4SF4 TNIP2 TNIP3 TRANK1 TRIM25 TRIM39 TRIML1 UMODL1 UNC80 UPP2 VCAM1 ZC3H12B ZFTRAF1 ZNFX1
